Paper: PMC6946688
Gene lists read by software from the paper's tables and supplementary files (Rummagene). Names were converted to human gene symbols, whatever the organism studied; row order is not kept.

Column: v1.xml-Table_2-Gene
Genes (7): PITX2 MX1 KCNJ15 GATA5 PTPRN2 MAD1L1 RGMB
